Gene lists read by software from the paper's tables and supplementary files (Rummagene). Names were converted to human gene symbols, whatever the organism studied; row order is not kept.

Genes (27): ASTN2, BAX, BBC3, CBLC, CCNG2, CDKN1A, COL4A1, DDB2, DENND2D, DTWD1, FGF2, GADD45A, ITGAM, KCNMA1, MDM2, NAV3, PCNA, PGPEP1, PLK2, PRODH, RPS27L, RRAD, SHROOM3, SPANXB1, TNFRSF10B, VWA8, XPC
Column: pone.0170470.s009.docx-0-TP53_induced_genes
Caption: including upregulation of TP53-induced genes (shLUC versus sh433, FWER = 0.02) (Fig 1D and **S3 Table**)  TP53-induced and p21-inhibited gene lists used for GSEA analysis.(DOCX)  Click here for additional data file

Genes (14): ATRX, CCNA2, CCNB1, EXO1, LIG1, MAD2L1, MCM4, MCM7, ORC1, POLA1, RAD54B, RAD54L, RAD54L2, RRM1
Column: pone.0170470.s009.docx-0-p21_inhibited_genes

Paper: PMC5298293
